Paper: PMC11623948 (part 2 of 3)
Source: Rummagene, which extracts columns of genes from supplementary tables. Genes are given as human symbols even where the study used another organism, and not in the table's order.

Column: jciinsight-9-183516-s139.xlsx-Extended_Table_3-Extended_Table_3_Differentially_expressed_genes_in_NOTCH1_-_vs_NOTCH1_WT_in_oxidative_stress
Genes (2437): RFLNB, LGMN, UPP1, CDK14, CSF1, BCAT1, FIRRM, TRO, ZIC5, CEP20, IGF2R, IFIT5, PITPNM2, ASPHD2, BAIAP2, SNRK, CDKN2A, TMEM121, LMNB1, ABRAXAS1, RMI2, RAD51AP1, MAST3, SPRY4, ELFN2, UBTD1, ANKRD35, ZNF488, MYCBP, STC2, DACH1, BIRC5, ADAMTS3, SLC25A35, RORA, TIPE3, SLC45A3, BCL2L11, SLC16A6, TMC6, KDM3A, RAB3IL1, FOSL1, ADAMTSL4, GLIPR1, RNF152, TTF1, FOSL2, FMNL2, CCNB2, SACK1G, PIK3CB, LPCAT3, MAGI1, HMBS, CTSD, B4GALNT4, ZDHHC1, NAA38, FNDC11, LOXL3, ZNF671, SFMBT1, TRIM71, PDGFRB, GABRE, CMKLR1, IER5, TAPBPL, EXO1, BBC3, PRRT2, ATL1, NTN4, FAT4, ANKRD9, DUSP1, SMIM39, F2RL2, SLC41A1, TUBB4B, RFWD3, CSPG4, DAPK2, VAC14, NUDT4, MCF2L, CHEK1, SLFN14, KCNB2, INSR, KIAA1549L, TATDN1, CTSS, KIAA1614, SETBP1, MNT, ACTR3B, FBXO33, APAF1, AFF3, TP53INP1, KLHL13, UHRF1, OBI1, COL6A3, FAM111B, CST3, ADM5, CDC45, KSR2, ZNF273, NFATC1, EDEM1, MNMIP1, CCDC68, RRM2, ZNF135, LZTS1, FOXM1, PRC1, LY6E, HNRNPA1, ZNF233, LIMS2, HMGB1, MMRN1, RNF182, TMEM117, PBK, DOC2B, NAP1L2, TRIM16, NCAPH, ADGRA3, HMGXB3, EFNB1, KLF8, TTC9, DAGLA, MZT1, ASPM, KLF13, SSH1, RAI14, SLC4A11, LIPE, RUNX1T1, GJB7, IMPDH2, TBC1D17, ASRGL1, NET1, PAG1, GMNN, RACGAP1, NFE2L3, TRIL, NFKBIE, CCDC9, DEPDC1, RNF144A, NOG, LCAT, FOXF1, ZNF654, RFC3, CEP126, KCNJ12, PRIM2, CAVIN2, SAV1, RAD18, TROAP, HTR1B, FBXO16, STC1, ZNF257, PLA2R1, POLD1, ERBB2, TPX2, ITPRIPL2, EBI3, TIMELESS, IL7R, MGP, ZIK1, HTRA3, DDIT3, GIMAP7, RPS8, LTBR, MSX1, OPLAH, SPMIP4, P2RY2, RBP1, ZNF226, GABBR2, CHAC2, PLEKHA6, GABRB3, CHMP4C, PPIL1, APOE, DUSP8, VAT1L, ELOVL4, ZNF587B, NR4A1, MAD2L1, CYSLTR2, NEIL3, ICA1L, H4C8, GPR68, CHRDL1, LY96, LAPTM4B, ADAMTSL3, CPVL, DGKE, ST6GALNAC2, NPC2, IFI30, EPHX4, RGPD2, DRC4, HPSE, POLA2, CDC42EP3, ZNF93, MAF, CHST1, UNC5C, PSAT1, HAVCR2, NEFM, ANKRD12, ADCY3, NCR3LG1, PPA1, MCM5, MROH7, FABP3, MFSD6, CLEC7A, FANCG, PCDH7, OMG, FARSB, LTBP4, DHFR, DUSP16, GOLGA8H, KIFC1, LRRC23, CHPF, RARG, WDR72, AKAP12, RGS16, GUCY1B1, PRKG1, ZFYVE28, FAM110B, RTL5, ZNF519, BCL11A, PPAT, NCKAP5, BCOR, P2RY6, COL1A2, ITLN2, SAMD11, TAMALIN, HAPLN3, CPQ, RNF122, FBXW7, CDK20, RNASEH2A, TACSTD2, IRF6, LIPH, CDC42BPG, C17orf67, ARHGAP27, SERPINE1, PCDHB7, RPS13, CCL8, RTKN2, GGH, ROM1, KCNN3, MTERF3, GIMAP6, CENPN, TIGD2, CDC25A, PPP1R1C, GBX2, AK5, ADGRB2, TK1, MAFG, SHC2, SUSD5, FOXP1, NAB1, ZNF697, BMPR1B, CDC20, XKR5, MAP3K6, IFT57, SLC67A1, SYT7, MOB3C, SPDL1, SPRY2, YAE1, MCM4, BTBD19, FBP1, ICAM1, KDM4D, FKBP11, SASS6, ADCY1, E2F1, RHBDF2, MRAP2, ERVFRD-1, MIPOL1, SSC5D, ST6GAL2, CLSPN, KRT8, LYVE1, PNPLA4, CAMK1D, HSD17B14, LDHA, TP53INP2, SGK1, LSM5, BCL2L12, RAD54L, CXCL2, RRAGD, NPIPB15, CHRFAM7A, GATA3, CIDEA, MCM6, CCND2, PCDHGB4, PGF, CXCL8, MRPL1, FUCA1, TNFSF15, IQGAP3, GPR83, GSDMD, RGPD4, RNF19A, SCUBE3, SOX18, CFAP44, PTPRR, SACK1D, LRRC32, EFCAB5, LPIN2, RIPOR2, TEDC1, NPC1, LGALS9, KCNH7, TIAM1, ALKAL2, H2BC21, ZFP36L2, COMT, ZNF503, IGFBP6, GNB5, MAFK, RBP7, CIT, IL1A, OTX2, HSPA12B, ZNF571, TRIB3, NRG3, EHBP1L1, SYNPR, GPSM2, COQ3, POPDC3, ASIC1, VASN, HOXD1, LPL, PLCB1, COL11A1, MYBL2, RNF125, ITGA1, GGT5, ANGPTL2, USP51, AJUBA, HLX, ZFP69, CSAD, PHLDB1, PRR5, GPNMB, SLC44A2, TIMP3, NPM3, RPP25, MORF4L2, SELL, TMEFF1, FIGNL1, CA2, GGT1, SPC25, INSIG1, ZNF732, ADM2, RASSF9, THBS2, BRI3BP, HS6ST3, APOL3, RPS17, CCDC3, SNCA, GDF15, SLC30A1, GLDC, PCDH17, C5orf34, CCN2, LMTK1, KL, IL32, PLAU, NCAPD3, DUSP2, RIPOR1, CWF19L1, PIR, FBXO39, VCL, LNX2, IRAK2, E2F8, PITX2, NPR1, ENO2, NEURL1B, DBNDD2, PARP2, ESM1, ZDHHC23, MPZL2, TMEM63B, ALG14, TNFRSF21, OR2I1, DAAM2, BCL11B, CYP3A5, PARPBP, HLA-B, ARSG, HYLS1, ADAM12, BTK, IFI27L2, ADAP2, ZFP3, RPL23, PKD1L1, WNT5B, SMAD6, EPB41L4B, LAMB1, KLK10, SERTAD4, KCNQ1, DDIT4, CMSS1, PLPP4, TSPAN4, WRAP53, ATP1B1, PRPS2, PALS2, HLA-A, TRIM59, BRINP1, ZWINT, ABLIM1, ADAMTS15, DUSP10, EZH2, SLC25A10, SPC24, CCN1, FAM167B, NSD2, PELO, EGR3, FAM20C, SORL1, FANCD2, PARD3B, SCARA3, MYLK2, TTC39A, SEC14L6, ALDH6A1, EXT1, NSUN5, CD74, MRPL48, EME1, TRPC4, CD24, ME2, GNPTG, SNX8, C9orf43, STEAP2, RNASEH2B, CYP7B1, RPL4, NLGN1, CHTF18, EPHB6, CNST, ATP6V0A1, PDGFC, TBC1D8, ZC3H12A, DYRK3, DEPDC1B, BEND5, ADSS1, HELLS, COL25A1, GYG2, GUCY1A2, AMPH, CD22, ENPP2, AQP5, SLF1, ELFN1, ARHGEF4, AMH, PLVAP, LLGL2, OAS2, RBL1, ENTREP2, SLC16A8, CATSPERH, CCBE1, FAS, RRAS2, SAAL1, BUB1, TUBA1C, ADGRG1, CRTAC1, NOTCH2, STOX2, RGL1, ADAM28, SV2B, RFC4, MASTL, NFATC4, HOXB5, PTTG1, KNL1, PLA2G4A, NKX3-1, MAMLD1, HMGN5, PLEKHH2, SCD, POLQ, ZCCHC14, CCN4, ADAMTS7, ATXN7, PCDHGB5, RGS11, SCN5A, NUDT11, TBXA2R, IRAG1, TIPIN, KLF11, RNF24, SGMS2, F2RL1, WNT5A, TENT5C, ZNF688, HTR2B, TSPAN10, DCLRE1A, GINS4, COL13A1, ITGA4, SS18L1, KCNJ2, RPGRIP1L, BEST1, NUDT1, PTPRU, ARHGAP45, NRK, CALHM4, LOC102724428, WDHD1, RNASE10, PLEKHG4, LRP11, CYTL1, PCDHGA7, HES5, GTF2H2, CIART, OIP5, SOX9, ADGRE5, RIMBP3, KIF11, PAPLN, CTSL, PERP, NTM, DTX3, APOBEC3B, WDFY4, MTF1, PCDH12, MAL2, RPL36A, CDCA2, KCTD7, BRIP1, INSYN2B, LYN, CLCN7, USP27X, CLK4, NOSTRIN, CHST3, CDC50B, GRID2, SESN2, RELB, PIP4K2C, GCOM1, STMN3, NRCAM, HERC6, EPHB1, SOX7, AP5B1, HLA-DPB1, ARID5A, RAPGEF5, ZNF492, OAS3, KCND2, OSBPL10, SH2D4A, LY75, SEMA3B, ESCO2, TMOD1, CEBPB, TSKU, DNASE1L3, ZSCAN31, C4orf46, FOLH1, SCAPER, TUBA8, IRAK3, GRAMD4, MIS18A, POTEE, DNAJB4, ZMYM1, E2F5, AMOT, TEX15, ACTG2, GCH1, CALHM5, TNFSF13, VEGFB, NUCKS1, FGF13, NEBL, CCP110, ZBTB21, ARHGEF16, TMEM163, LASP1NB, FADS1, PLAGL1, LDLRAD4, FBLN7, DSG2, ZNF597, TRIM4, CENPF, ARHGAP10, SIGLEC7, CCL20, PXK, CLU, SKA1, LIF, GPR37, STEAP1, ADAMTS1, RFC5, NAGLU, SHC3, REEP2, GLMP, SHCBP1, WNK4, CENPO, SMIM3, BDNF, TNFRSF10D, TINAGL1, LIN7B, ANKDD1A, KIF20A, BMP4, RECQL4, KIAA0040, EPCIP, STARD9, KLF15, BASP1, TOLLIP, ANGPTL4, SLC46A3, LIN9, FAM227A, SPON1, CDCA5, NFKBIA, POU6F2, CLSTN3, ERI1, ARRDC2, ANKRD37, BTG2, BCL2L1, COL23A1, TOX, PLD6, LRP2BP, CENPK, ORC1, EEF1E1, LRRC24, PSRC1, ASH2L, DOCK8, CD37, YPEL4, NUP107, DPP4, ASAH1, TRAPPC2, GIMAP5, DOCK3, KBTBD11, GPIHBP1, HK2, CMKLR2, CENPW, GPC2, SMN1, NAV2, ZNF569, TTYH2, CASKIN2, HEXA, F3, STK17B, COMTD1, RIPK3, RPH3AL, DSCC1, SRGN, JADE1, CEACAM1, CENPU, MCM8, IPMK, PAPSS1, KIF18B, TNFSF18, LITAF, SKIL, HAND2, LGALS3BP, PPP1R3F, TSC22D1, CYP26B1, HOXA4, PRCD, GXYLT2, GDF3, SNURF, PHYH, SMTN, COLEC10, LRRC69, BUB1B, ACOX2, NME1, RCN3, KLF2, GAS2L3, GIPC3, TSPYL2, LY6K, TMIGD3, MLYCD, CCDC18, TPM1, REEP1, ROBO3, MMP28, MROH1, ZNF467, MLPH, CDCA8, UBE2L6, CTSA, ZNF469, VWCE, MCTP1, FANCA, MTNAP1, PAX6, CCDC152, TTF2, CCL14, CBX7, BCAR3, MTSS2, PPARG, ALDH3B1, NUDT6, ACSM3, ITPRIPL1, KIF18A, TAP2, ITGB3BP, PLCB4, GRIK4, PAFAH2, E2F2, ATF3, TNC, CCDC8, GPRIN3, CNOT7, FAM216A, SPNS1, SLC17A9, EPAS1, AURKA, GPRC5A, BMAL2, TMEM35A, CAPN11, ADAMTS12, MND1, CFAP20DC, EIF2S3, RMI1, TRAIP, LRRC4B, SREBF1, ADM, ENTPD1, LIN7A, CDC6, TMEM231, SH2D3A, KIF2A, CUBN, ARHGDIG, TGFB1I1, CDCP1, DNAJC9, PPIH, CTSG, TIPARP, TPD52, MGMT, HNRNPA1L3, BMPR1A, INHBA, GJA3, CRLF1, EMID1, CA11, ACOT9, WDR76, FOSB, ECT2, RAMP1, HES6, ETS2, DIAPH3, PPFIBP2, TNFRSF11A, FAR2, FLNA, ATAD5, IDI1, MICAL1, BAALC, TMEM273, PHF19, PSMB8, DNA2, PFKFB3, LPAR4, PCDHA6, LMO2, EDIL3, SORD, BTN3A3, MGARP, MTHFD1L, CACHD1, FRMD5, SEMA4A, KIF23, SEMA4D, FRMD4A, FXYD6, GPR162, KIF17, PDLIM5, VCAM1, GLIPR2, BARD1, ABCA7, CRYBG1, WTIP, CYGB, APC2, TM7SF2, CFP, MARCHF4, MYLK, NR4A2, PSMB9, ANOS1, TXNIP, HLA-DPA1, ZFP36, IVNS1ABP, PCDHB5, CD248, GLB1L2, DCLK2, TBX2, EBF1, COL15A1, MECOM, RCAN1, PLPP2, ERCC6L, TPM2, ZNF764, GALNT6, HSPA2, SELENOP, TUBA1B, SEMA3C, RPL36A-HNRNPH2, TBC1D4, B2M, PCLAF, LRMDA, CDT1, TMEM123, SLC49A3, PRR11, MAP3K2, NOL3, PDE1A, KLF5, FOXL2NB, SH3KBP1, CD69, CENPS, HACD1, HMMR, JMJD1C, HTR7, PCDH18, CEBPD, GAREM2, SCGB3A1, SLC38A5, MYZAP, PEX3, TMEM26, CHAF1B, PRKCQ, CDO1, CHST6, SNAPC1, PCDH10, FAM107B, EMILIN1, ADRA2B, LHFPL2, TUBB, ANKEF1, FLCN, NBN, UBE2C, RASGRF1, GEN1, MYC, ALDH4A1, ZNF286A, METTL15, STIL, IL4I1, INTS6L, CXCR4, CXCL16, NPR2, RECK, ARL4D, ACSL5, ALX1, POU4F1, WARS1, TBX15, DTL, TCIM, BRCA1, NRGN, H2BC5, APOD, CPM, ZFYVE21, BMF, CAMK2N1, VCAN, ABCC4, GALNT18, INAFM1, PCK2, ZNF300, SCN4A, FCGRT, PIK3CG, PLK3, SLC26A11, FOXC2, CNN1, FAXDC2, AUNIP, SIX2, ZNF605, TCF19, PRR29, NPBWR1, LGR4, POLR1E, NCAM1, SDK1, NGFR, CTHRC1, TNFSF4, SNED1, ARFGEF3, TNFAIP3, C21orf58, HPN, TPP1, OLFML2B, EXOSC2, PPM1D, DBF4, MPP4, CEBPA, CCNB1, MEOX2, SMAD7, AP1G2, CDKN1A, FEN1, HS3ST1, IFITM1, B3GAT1, KDM7A, CYREN, KIF21A, RCAN2, ALDH1B1, ZNF311, MASP1, ARMCX1, SLC18A3, KALRN, YAP1, CREB3L1, ENPP4, NENF, KCNQ5, IGDCC3, DHCR7, IL31RA, ACACB, SAMD9L, PCDH11X, CDH11, OSBP2, ARSL, SAMD12, JPH1, POLE2, CGN, OXTR, INKA2, NES, CHEK2, TXNRD2, CDCA4, HAUS8, CXCL3, RIPK2, GAL3ST4, CASZ1, TIMP1, PMAIP1, CCNJ, KIF22, GINS3, FBL, SLC29A2, FBN2, CC2D1B, SYNPO, ATP8A1, GOLPH3L, PFKFB2, DACT3, KNSTRN, PLOD2, B3GNT7, ACBD7, CGNL1, KCNMB3, CPEB2, KLHL4, CNTRL, GRHL1, C11orf71, SMPD3, MACIR, HOXB8, TRIM56, NPTX1, CRYAB, SPATA18, SV2A, SLC2A4, CDHR1, ERC2, TRPS1, MELK, MXRA5, PABPC4L, SPOCK1, SIPA1L2, CCDC85A, NACAD, NCAPD2, PAMR1, TRPV4, ADAMTS18, CENPQ, IPPK, ZC3H12C, PCDHB8, ZNF699, HSD17B7, DSN1, STEAP1B, CLGN, IFITM10, CH25H, QNG1, IQCJ-SCHIP1, TTK, USP36, TRIM47, H2BC8, GINS1, PSMG3, IDUA, FBXO43, TRIP13, DSP, TFAP2C, ADAMTSL1, CDK1, SEMA7A, TICRR, CBLN2, KCTD6, JAM2, SEMA6B, ZNF606, KAT2B, ERICH2, ZFP37, FASN, RAI2, ORAI1, GJA5, F2RL3, DENND2C, FSTL3, SDE2, PLK4, TNS1, FNIP1, NRG1, TCP11L2, PPP1R15A, BCL2, LAMA4, AGMO, CIITA, DPPA4, AHRR, HMCN1, CCNA2, PRKAA2, HAPLN1, NHLH2, HECA, LBX2, TAFA5, TACC3, PIP5KL1, PIM3, AGPAT2, ALCAM, BCL3, ERVH48-1, CCDC181, UBE2T, PAICS, PPP1R12B, NDRG2, ZNF813, TNFRSF4, EEPD1, EFS, SLAIN1, RAD54B, AP5Z1, SLC23A2, NID2, SGO2, MRPL3, HMGCS1, GDF7, PTGER3, ADRB2, PLCG2, WDR97, MTFR2, NEK2, SLC31A2, LAYN, CLDN5, STK33, CHAC1, CLEC4M, IGF1, HDAC9, SIK1, PTPRD, ALPK3, PLPP7, KIF14, SH3BP1, POLA1, CD68, PNPLA3, PNMA8A, PROX1, MME, LRRC75B, KIAA0930, HTATIP2, NNMT, LYNX1, PFN2, KCNJ15, MAFF, MOAP1, KDR, TMTC1, RCN1, COL3A1, SULT4A1, EDN1, DCAF12L1, ASPHD1, CCDC69, STX11, LOXL1, ALG10B, CLEC12B, UNC5B, SIRT1, HSPA1A, CPAP, ABHD6, FZD7, TNFRSF19, LOX, ANKRD18B, RARB, MMP17, CD83, POMK, FTCD, AHNAK2, MORC4, ZNF726, ZMYND15, IL1R1, NPIPB2, VTN, CHCHD2, NFKBIZ, COL27A1, GAL, RAB15, APOL6, LPIN3, CCDC138, MAFB, UACA, FLNC, NUP210, CEP55, VWA1, CKAP2L, PTPN18, TMPO, CASP1, PRXL2A, DBF4B, SHISA3, PLXNB3, PRIM1, DNASE2, CDH2, ADAD2, KNTC1, THSD7B, HMGB3, PROCR, RGS6, ZFP64, SIGLEC5, NAA30, KANK3, PNPLA2, DRC11, KLF4, SQSTM1, TMEM67, SRPK1, JAK3, DGKD, H2BC9, IRF1, EREG, KRT19, EFHD1, ESPL1, EEF1B2, CPA4, FOS, CENPA, WDR62, FAM167A, FAM241A, GPRC5B, CXCL1, DKK2, SACK1H, ZNF562, IKBKE, ARHGAP26, TRIM67, BMPER, DNAH17, ZNF501, CCL28, PAQR5, GRN, FHOD3, HASPIN, SQLE, ADAT3, MYO5C, SAMSN1, BMP2, ITPRIP, CNKSR3, FEV, TDRD10, PCSK6, KPNA2, CYTH1, CACNG8, TXNDC5, C17orf107, ARID5B, PDE3A, ZNF578, LAMA3, RPS6KA1, CD82, TGFB2, IL27RA, CIP2A, APBB3, APOBEC3G, TTLL4, DIRAS3, PTPRG, SLC35F2, FXYD5, CTSH, NCALD, PCDHB15, NHSL3, DDB2, GBP1, ADD2, SDC2, COL6A2, TBX1, OCLN, CFAP298-TCP10L, BHLHE41, FAM110A, PAPPA, LRG1, C17orf58, TBL1X, HSBP1L1, ARL11, KCNAB1, SPAG9, FNDC10, ST8SIA2, CALHM2, MICAL2, STARD4, ZNF750, TLCD4, EIF4EBP1, STYK1, CLDN23, TMEM37, SLC8A3, HES2, LRFN5, DNAAF11, CCNE1, ECM1, CADM4, TRIM58, CERS4, CHRNA5, SYT17, TNFRSF14, CTSC, NDST3, NDC80, ESR2, MRNIP, CCDC80, ANKRD1, ZNF253, C9orf72, TIMCC, DMC1, ERP27, TAP1, LRR1, CDON, GZF1, CDKN2B, PLAAT3, MYO7A, MYRF, RPL21, VIPR1, NR4A3, CD320, CEP295, HMGB2, POC5, WDR12, CDCA7L, LOC128706666, FAM199X, PTPRF, ATOH8, AVPI1, SDHAF3, HMGA1, SPATA2L, GPC4, SLC35D4, LIAS, SEMA6A, DDX10, ZSWIM8, PCDHGA3, ABTB3, TRIML2, CETP, PLPPR3, ACTA2, MST1, NRXN3, SLC16A13, ZNF530, SHISA2, RBKS, AGFG2, FN3K, PPM1J, CFI, LRP4, CAMKK1, TSHZ3, NEDD9, IRX1, BRSK2, TMEM187, EPB41L3, KIF24, PLBD1, SLC2A1, ETV3, NRROS, ZYG11A, RINL, PRRT1, CSRNP3, ALKBH3, RASD1, RTN4RL1, PKNOX2, ACTG1, SMC4, SFRP2, MAN1C1, NAA15, CDC42EP4, MCM2, RHOU, NPB, STON1, PER3, TBX3, PLAAT1, PPP1R13B, CD200, FCN3, DLGAP5, HEPH, OLFM2, GTF2H2C, CTSV, ATP8B1, ARHGEF33, AJM1, MMP15, CLEC1B, AFF2, ALPK2, LRP1, SMC6, HROB, CYP1B1, ANPEP, GSTCD, RHPN1, HLA-DMB, GDF6, TAF4B, ZNF100, AXL, GBGT1, MKI67, SOBP, NR1H3, EID2B, WDR81, DENND6B, WDR3, TSC22D2, HYAL1, OAS1, MXD3, SYT16, PWWP2B, GCFC2, OLA1, STRA6, COL16A1, MID1IP1, P2RX4, LDLR, C1QTNF4, ZNF850, SMPDL3A, TMEM53, LIPA, PROSER2, FZD2, LSS, CENPH, TEX9, SLC6A6, MPC1, CENPL, H2AZ1, SH3TC1, C8orf48, ZNF391, LCP2, PUS7, GLIS2, MLLT11, HJURP, RPSA, SNRPF, ABI3BP, PIK3R1, CADM3, GTSE1, EBF4, SPON2, ETV4, OTUD7A, C3orf70, PHOSPHO1, FSD1, TRPM4, PDGFA, FANCI, NKAPL, SERPING1, KIF20B, STXBP2, ORC6, TENT5A, RASL10A, MAP3K20, KLK6, HERPUD1, TBPL1, JPH2, ZNF185, RENBP, CRHBP, RAB20, RGCC, RPS12, USP1, KDM6B, SKA3, S100A10, SPATS2, CRACR2A, TMEM158, ROBO4, MYORG, LRRTM2, CTNS, GJD3, LAMC3, MRC1, PROM1, KCNA6, FBXO24, TOP2A, SORBS2, TFEC, MPHOSPH9, ARHGAP40, NTNG1, PELI3, CEP128, KLHL24, PRDM1, CCL2, OIT3, C1RL, IFI6, ADHFE1, FAM13C, ITLN1, DERPC, MAPK13, IRF7, ENOX1, SLC27A1, CACFD1, NOCT, SIX4, ZBED8, H3C10, ARHGEF7, LYPD1, ITPKC, DPP7, SAPCD2, ADAMTS2, CKAP2, DENND2A, ZNF138, LCN9, SLFN11, INCENP, PLEKHO1, ZNF441, NINJ2, PIF1, FAP, ZNF420, PNPT1, SERTAD1, CDH23, NPR3, HS6ST2, ITGB5, CASK, H2AC25, ADGRL3, CDKN2C, PTGIS, C3AR1, PRRX1, SLC18B1, SLC7A8, COL8A1, ZNF280B, ARHGAP24, GFOD1, SLC16A2, SLC2A12, CYP46A1, TRAF1, PDE4A, EHD3, CHAF1A, PIM1, GPM6A, ITGB8, SHTN1, RAPGEF3, CDCA3, HOOK2, CDC7, RPS27, LAMP3, SMS, JDP2, LUM, KLF7, SHANK3, CALCRL, LHX6, COL21A1, DKK1, RELT, KCNIP1, LRATD1, LMNB2, NEGR1, CDC25C, BLM, CCRL2, ACP5, MGAT5B, SLC4A4, MDM2, IL33R, ADRA2A, NAB2, TONSL, DOCK2, TSHZ1, TEDC2, TCN2, NUAK2, MMP2, ID4, NCAPG, ARRB2, GMDS, IFIT2, PIMREG, CPS1, GATA2, RABGEF1, RAB3B, CAPN14, ZNF680, AKR1C1, HEG1, GPX3, PAK1, GRK3, RPS29, EGR2, FRMD8, RFX8, HES1, WDR86, ZIC3, ZNF695, ITM2A, OSGIN1, MAP7D2, CCL23, PKN3, EGFLAM, CHRNA7, SOCS3, ICAM4, SLC22A5, AFAP1L2, PJA1, SLIT2, STAB2, IRX5, RNF41, AMDHD2, NUF2, PODN, DEK, CCNA1, ANKRD53, EEIG1, EFNA5, TMEM131L, PROS1, ZNF486, FTL, NTSR1, BEND4, NUP37, SEMA6D, HELZ2, C18orf54, MYRIP, MRC2, ENPP1, FAM86B2, MYO15B, SDCBP, SLC9A9, RALGPS1, CENPM, HSD3B7, SLC6A1, PCDH19, NAALADL2, TAF9B, CENPV, GNG7, PNMA8B, EPSTI1, TIMP4, RAP1GAP, TMEM237, AUTS2, ARHGAP11B, ATP2B1, SPTBN2, TMSB4X, GINS2, ABCG1, SEMA3E, MCOLN1, MAN1A1, MNS1, CAPS2, SLC22A4, NEU1, ZNF267, MFAP2, CDKN3, GALNT8, PDE2A, ETV1, ABCG2, XKR4, GPR17, BST2, NR1D2, SPRED3, GNG2, GPN3, MUC4, SLC7A5, HOXB9, ATAD2, HLA-C, SLC35F1, AHR, PABPC5, SPP1, PDK4, SMC2, NHS, FOXC1, MEIS3, SPAG5, GALNT15, TAF6L, ERLIN1, CLDN6, GATA5, C9orf40, NUSAP1, IL33, POC1A, SLC1A1, LTBP2, EPHX1, EGR1, CFAP92, SELE, GAB3, FST, NKX2-6, RRM1, ZNF736, RNF144B, HIC1, MN1, SLC6A4, FSTL5, RGL3, FOXL2, DYNLT4, ANTXR1, CCDC15, PLEKHO2, SOX8, MEF2D, RPP40, GLCE, MADCAM1, WWC1, EXOSC9, MCM3, TWIST1, CLIP4, KITLG, IGFBP3, DSE, BRME1, GRIA1, MT1E, ZWILCH, TET1, RNF207, ANK2, SNAI2, UBD, TBC1D32, ELMO3, SCD5, FRZB, DNAAF4, ABLIM2, SLCO1A2, RAB6D, NFKB2, NAPRT, CRYL1, ZBTB16, C1QTNF3, ARHGEF39, PNPO, LEPR, GPM6B, SUCNR1, ZNF345, RCC1, PCDHA7, CPNE7, KRT80, SPAG1, FBXO5, ALPL, VSIR, EPOR, JUND, BCCIP, HS3ST3B1, MAP3K8, CABYR, DDR2, ZNF816, CELSR2, FOXRED2, ZFHX4, ID1, ZNF585B, RND1, RASGRP2, FRMPD2, TRAF5, H2BC4, CHST7, DNHD1, ZNF883, BMX, DNAJC22, PLK1, DOCK10, C2CD4B, GSE1, POPDC1, GRIN2D, RPLP0, HIF3A, SMO, MTURN, TPST2, EVA1A, BEX1, PELI1, NINJ1, PSMC3IP, YPEL3, SALL2, ARHGEF19, FREM3, SORT1, MGST1, SPINT1, LRRC8E, KREMEN1, ZCCHC2, PRICKLE2, LRRK1, HMGN2, CPAMD8, HERC5, UBA7, HAUS6, ARHGAP25, KIF15, EXOC3L2, MBP, DNMT3B, LRIG1, ARRDC3, LRRC17, SIRPA, GCHFR, ARSA, FGF1, S1PR2, YTHDC2, TMEM184A, PCDHA5, ABCA8, MOV10L1, TIMM21, ZFPM2, GRAP, DDX11, DACT1, ADAMTS14, RPS24, NAP1L3, MLLT3, ZNFX1, B3GNT9, SGO1, MYOCD, SGSM1, LRRC55, KDSR, KLHL29, SLC16A9, VEPH1, INSIG2, H2BC12, DLX2, JMJD7, TNFSF9, LMBR1, PRR16, DPEP2, CRACR2B, NLRC5, SYNM, TNFAIP2, PER1, FAM221A, LOC728392, EMILIN2, LMNTD2, XRCC2, RGS5, ARMCX2, HACD4, RPS23, TLR6, IFIH1, R3HDM1, ACCS, ACSS3, KAZALD1, JPH4, FIGNL2, PCDHB3, BRCA2, SRRM3, FBLL1, ZSWIM5, TXLNB, KIF2C, NCAPG2, LYPD6, HPDL, ADGRA2, NALF2, KCNC4, ID2, NAXE, UAP1L1, CFC1, MXRA8, LGALS3, IER3, NCAM2, RHBDL1, BNC1, SUV39H1, ZNF416, SLC12A7, PLA2G6, MAMDC4, EGR4, LRRN4, ZNF215, ZIC1, ASB7, HOMER3, ANLN, SLC66A1, SRC, MSMP, MAGEA4, CTSK, ARC, CPEB4, NDC1, C11orf96, BMP5, KIF4A, NPL, MAMDC2, HSD17B2, NATD1, SERPINE2, ZNF714, CCL16, TRIM62, DCLRE1B, ZNF429, FN1, DCLK1, EFEMP1, APOLD1, DLX1, TMEM54, IL6, COL1A1, AGMAT, ZNF711, GEM, POSTN, HOXB13, ARSJ, ATG16L2, CDH4, C12orf56, HOPX, SOX4, COL6A1, CLDN12, LRRC4, ENAH, MBOAT1, SH2B2, PKP2, OTULINL, GLRB, POGLUT3, ARHGAP11A, IFIT3, TENT5B, ACKR3, QPRT, CACNG6, HMOX1, PLXNA4, WNT4, SCUBE1, KLHL21, NDRG1, FOXD1, TGFBI, RPS4X, B3GALT4, CFAP69, UVSSA, DPF3, C8orf88, BORA, H1-2, HHIP, NPHP1, HOMER2, RPS3A, DLK1, RGS9, DIPK2B, H3C6, NCOA7, ACKR5, PFAS, RAB3IP, DDIAS, H2AC6, RPL27, CENPE, ALDH1A1, TM6SF1, PDZD2, CELSR1, RPL23A, APLNR, MIDEAS, TPPP, COPZ2, PHLDA3, PLXDC2, BCL6B, PDE10A, CENPI, C6orf132, CPXM2, G2E3, TMSB15A, SLC45A4, CLDN1, CCNF, PCSK1, TTC27, MTBP, NFKBID, ERCC6, CLDN11, FGFR3, ASF1B, FOXS1, LHX1, A4GALT, PLEKHG3, SEMA5B, CXADR, ZNF483, ZNF844, MEGF10, FNDC3B, C20orf204, TENM4, RPSA2, TEAD3, YEATS4, SIGLEC9, PTPRN2, RRAD, CD300LG, PLPBP, RGS20, TMEM140, NEFL, F8, TGFA, ZGRF1, COL5A3, ARL4C, KCTD16, GREM1, INHBB, LBH, APOO, XIRP2, CSE1L, SKA2, DPH5, CNOT6L, HAPLN2, GHR, ZSCAN9, NUP35, STX1A, ANKRD13B, FMN2, GFRA1, CMPK2, AURKB, ZIC2, RAD51, TRIM55, TMEM86A, MVD, FGF16, CKS1B, PDSS1, PM20D2, SH3BP5, TMC8, CDC37L1, LFNG, CSRP2, TMEM100, ACSM2A, NKX2-5, TIAM2, FAM78A, VRK1, GP1BB, KIF19, PKMYT1, IER5L, RPL39L, SLC12A8, BIRC3, NFATC2, ST8SIA6, L1CAM, CDCA7, NXPH2, FAM124B, PDE7A, OSBPL6, EFCC1, NYNRIN, P2RX7, CCDC34, ARHGDIB, ZNRF2, DENND3, CDKN1C, MCM10, TUBD1, DNER, ITPKB, IGFBP4, KCNMA1, RPL39, NKX2-3, ITM2C, CD36, CEP290, GRB14, FBLN2, HTR1D, LAPTM5
